Paper: PMC3013074
Source: Rummagene, which extracts columns of genes from supplementary tables. Genes are given as human symbols even where the study used another organism, and not in the table's order.

Column: pone.0015224.s010.doc-0-Patient
Caption: Detailed information on the 10 patients sequenced in the discovery screen is summarized in **Table S8**  Clinical information on the 10 patients sequenced in the discovery screen.(DOC)  Click here for additional data file
Genes (6): KRT1, KRT27, KRT3, KRT38, KRT39, KRT7
